Gene lists read by software from the paper's tables and supplementary files (Rummagene). Names were converted to human gene symbols, whatever the organism studied; row order is not kept.

Genes (8): F10, F3, F5, F9, F8, ATP5PF, F2, F7
Column: mv-v27-542.nxml--ID_family; mv-v27-542.nxml--Family_ID
Caption: nonsense mutations, one frameshift mutation, and one genomic deletion. Genetic results are summarized in **Table 2**  Genetic resultsF1F2F3F4F5F6F7F8F9F10

Paper: PMC8416136
